Paper: PMC10155358 (part 1 of 2)
Source: Rummagene, which extracts columns of genes from supplementary tables. Genes are given as human symbols even where the study used another organism, and not in the table's order.

Column: 40364_2023_488_MOESM3_ESM.xlsx-BladderCancer_VS_paracancerous-Gene_Name
Caption: Additional file 3: Table S2. Significant 5mC differentially methylated regions in bladder cancers, recurrent bladder cancers and PD-L1 highly expressed bladder cancers
Genes (2023): A1BG A4GALT ABCA7 ABCC9 ABCG8 ABHD16B ABHD17A ABLIM2 ABO ABR ACAA2 ACAD9 ACAN ACER2 ACKR2 ACOT7 ACOX3 ACOXL ACRBP ACSF3 ACTL9 ACTR2 ACTRT2 ACVR1C ADAM8 ADAMTS10 ADAMTS20 ADAMTS4 ADAMTSL3 ADAP1 ADAT3 ADCY7 ADCY8 ADCYAP1 ADGRA1 ADGRB1 ADGRG1 ADGRV1 ADISSP ADPRS ADRA2A ADRA2B ADRA2C ADRM1 AFAP1 AFDN AGAP1 AGAP3 AGPAT3 AGRN AHDC1 AHNAK2 AIFM3 AIPL1 AIRE AJAP1 AKAP13 ALAD ALDH3B2 ALDH8A1 ALDOA ALG10 ALG10B ALOX5AP ALPK3 ALPP ALX1 ALX3 AMOTL2 AMZ1 ANAPC7 ANGEL2 ANGPTL2 ANKHD1 ANKLE1 ANKLE2 ANKRD24 ANKRD30A ANKRD65 ANKRD7 ANKRD9 ANO5 ANO7 ANO8 ANPEP ANXA2R AP3M2 AP4E1 APEH APLP2 APOL3 APRT ARC ARHGAP22 ARHGAP25 ARHGAP27 ARHGAP45 ARHGAP8 ARHGEF15 ARHGEF16 ARHGEF4 ARID1B ARID3A ARID3B ARID5A ARL10 ARL4D ARL5C ARRDC2 ASAP1 ASB7 ASCL2 ASCL4 ASGR1 ASGR2 ASIC2 ASPG ASPNAT ATAD3B ATAD3C ATF1 ATP1A3 ATP1B3 ATP2B2 ATP2B3 ATP4B ATP5MJ ATP8B1 ATP8B3 ATP9A ATPSCKMT ATRNL1 ATXN10 ATXN7L1 AVPR2 AXIN1 B3GALT6 B4GALT2 B4GALT4 BACE1 BAIAP2 BAIAP2L1 BAIAP2L2 BARHL1 BARHL2 BARX2 BASP1 BCAN BCL11B BCL2L11 BCL7A BCOR BCR BDH1 BEGAIN BEND4 BEST2 BHLHE23 BICRA BIN2 BIRC3 BIRC7 BLM BMPR1B BNC2 BNIP2 BNIP3 BNIP3L BRF1 BRF2 BRSK2 BST2 BTBD17 BTBD19 C10orf90 C12orf42 C13orf46 C14orf39 C17orf107 C19orf33 C19orf81 C1GALT1C1L C1QTNF12 C1QTNF8 C1orf141 C1orf87 C20orf141 C20orf144 C2CD2 C2CD4C C6orf132 C8orf82 C9orf72 C9orf85 CA11 CA5A CABLES2 CABP4 CACNA1E CACNA1H CACNA1I CACNG1 CALML5 CAMSAP3 CAPN9 CAPNS1 CAPS CARD9 CARHSP1 CASKIN1 CASP5 CASZ1 CAV2 CBARP CBFA2T3 CBLN1 CBLN4 CBY3 CCDC102A CCDC137 CCDC152 CCDC185 CCDC187 CCDC188 CCDC192 CCDC24 CCDC42 CCDC85B CCDC88C CCDC89 CCK CCL11 CCL20 CCN6 CCND1 CCNP CCSER2 CCZ1B CD151 CD163L1 CD2 CD248 CD2BP2 CD34 CD37 CD8A CD93 CDC16 CDC20 CDC34 CDC42BPG CDC42EP4 CDCA2 CDCA4 CDCA7 CDH1 CDH10 CDH15 CDH16 CDH2 CDH23 CDH4 CDK14 CDK5RAP3 CDKN2A CDKN2B CDO1 CDR2L CDRT15L2 CDX1 CEACAM16 CEACAM8 CEBPA CEBPD CEBPG CECR2 CELA3A CELA3B CENPX CEP131 CERCAM CERS2 CES2 CFAP206 CFAP410 CFAP44 CFAP46 CFAP53 CFAP74 CFAP92 CFAP99 CGA CGB1 CGB5 CGB8 CHAD CHADL CHD5 CHLSN CHMP4B CHMP6 CHRD CHRNA4 CHRNB1 CHRNE CHST14 CHST15 CHST2 CHST3 CHST6 CIBAR2 CIDEA CILP2 CIMAP1C CIROZ CLDN11 CLDN19 CLDN20 CLDN3 CLDN4 CLDN7 CLDN9 CLEC14A CLEC18C CLEC4G CLIC3 CLIC6 CLIP2 CLIP3 CMTM6 CMYA5 CNKSR1 CNKSR3 CNOT6 CNPY1 CNTLN CNTN6 CNTNAP1 COL12A1 COL18A1 COL20A1 COL23A1 COL4A1 COL5A1 COL6A1 COL6A2 COL6A6 COL9A3 COMMD1 COMP COMT CORO6 COX4I1 COX7B2 CPAMD8 CPAP CPEB3 CPLANE2 CPLX1 CPT1A CPT1B CPXM1 CPXM2 CPZ CRB2 CRB3 CREBBP CRELD2 CRIP2 CRISPLD2 CROCC2 CRTAC1 CRTC1 CRYAA CRYBG1 CRYBG2 CSMD3 CSNK1E CSNK1G1 CSRP2 CST7 CSTB CTBP2 CTNNA1 CTNND1 CTTNBP2NL CTU1 CUL2 CUL3 CXXC4 CYB561D2 CYBC1 CYCS CYP11B1 CYP1B1 CYP26A1 CYP26C1 CYP2R1 CYP2S1 CYP2W1 CYP4F2 CYP4F22 CYP4F8 CYSRT1 CYTH1 CYTH2 DAB2IP DACT2 DAGLA DAND5 DAZAP1 DBNDD1 DBX1 DCAKD DCC DCDC2 DCHS2 DCLK1 DCP1A DCP2 DCTD DDIT4 DDX25 DEAF1 DEFB110 DEGS2 DENND2A DENND3 DESI2 DGKQ DGKZ DHDH DHX30 DIO3 DIP2A DIP2B DIP2C DIPK1B DIRAS1 DISP3 DLGAP1 DLGAP4 DLK1 DLX1 DLX5 DLX6 DMGDH DMRTA2 DNAAF11 DNAJA4 DNAJB1 DNAJB12 DNAJB6 DNAJC12 DNAJC3 DNM1L DNMT3A DNMT3L DOC2A DOCK10 DOCK6 DOK2 DOK4 DOK7 DPEP1 DPP9 DPY19L1 DPYS DPYSL4 DRD4 DSN1 DUOX1 DUOX2 DUOXA2 DUS3L DUSP29 DUSP5 DUSP7 DUSP9 DYSF E4F1 EBF3 EBLN1 EBPL ECEL1 ECHDC3 ECRG4 EDIL3 EEF1A2 EEF2KMT EFNA1 EFNA2 EGR3 EHD2 EIF2B5 EIF2S3 EIF3D EIF3G ELAVL2 ELF2 ELF3 ELFN1 ELK3 ELN ELOC ELOVL5 EMC10 EMG1 EMX1 EMX2 EN2 ENGASE ENTPD8 EPHA10 EPHA2 EPHA8 EPHX3 EPN1 EPPK1 EPS8L1 ERAS ERGIC3 ERICH6B ERVH48-1 ERVV-1 ESRP2 ESRRB ESRRG ETFA ETV3 EVA1B EVX1 EVX2 EXOC3L2 EXOC3L4 EXT1 EYA1 F2RL1 FA2H FAM110A FAM151B FAM163B FAM168B FAM187B FAM20C FAM47A FAM53A FAM78A FAM90A26 FASN FAT3 FBLN2 FBLN7 FBN3 FBRSL1 FBXO44 FCGR1A FCGR2A FCN1 FER1L6 FERMT3 FEZF2 FGD3 FGF1 FGF14 FGF16 FGF3 FGFBP1 FGFR3 FGFRL1 FGR FHAD1 FHL1 FIBCD1 FKBP4 FLNA FLT4 FLYWCH1 FMN2 FMO5 FMOD FOXA2 FOXB2 FOXC1 FOXD2 FOXD4 FOXD4L1 FOXD4L3 FOXF1 FOXF2 FOXG1 FOXH1 FOXI1 FOXI2 FOXI3 FOXL3 FOXN4 FOXQ1 FOXS1 FRAT1 FREY1 FRMD1 FRMD3 FRMD6 FRMPD3 FSCN1 FSCN2 FSTL1 FSTL3 FUNDC2 FUOM FXYD4 FZD1 FZD10 FZD2 FZD5 FZD7 FZD9 FZR1 G2E3 G6PC3 GAA GABRB3 GAD1 GAD2 GADD45B GAL3ST2 GALK1 GALNT6 GALNT9 GAMT GARIN5B GARIN6 GAS2L1 GAS6 GATA2 GATA3 GATA4 GATA5 GBX1 GC GCGR GCM2 GDA GDF1 GDF6 GDF7 GDI2 GDPD3 GEMIN7 GFI1 GFI1B GFPT2 GFRA1 GGN GGT6 GHSR GINS2 GJA1 GJA3 GJB2 GJB6 GJC1 GJD3 GLI2 GLI4 GLIS1 GLIS3 GNA12 GNA14 GNA15 GNB1L GNG13 GOLGA4 GOLGA8J GPAT4 GPC1 GPC4 GPIHBP1 GPR132 GPR137B GPR153 GPR17 GPR3 GPR37 GPR6 GPR61 GPR84 GPRASP1 GPRC5B GPRC5C GPSM1 GPT GRAMD1B GRAMD2B GRAMD4 GRB10 GRHL2 GRIA2 GRID2IP GRIFIN GRIK3 GRIK4 GRIN2B GRIN3B GRK2 GRK7 GRM4 GRSF1 GSE1 GSG1L GSX1 GTF2IRD1 GTF3C3 GTPBP3 GYS1 GZMM H1-7 H4C6 HACD3 HACE1 HAGH HAS1 HAS3 HASPIN HAUS7 HCAR3 HCN1 HCN2 HDAC11 HDAC4 HDIP1 HECW1 HGFAC HIC1 HIVEP3 HMGB4 HMGCS2 HMX1 HMX2 HNF4A HNF4G HOOK2 HOXA1 HOXA2 HOXA3 HOXA7 HOXA9 HOXB1 HOXB6 HOXC12 HOXC5 HOXD10 HOXD11 HOXD12 HOXD3 HS6ST1 HSD17B1 HSD17B14 HSF4 HSF5 HSPA2 HSPA6 HSPB6 HTR1A HTRA3 HTRA4 HYCC1 IBTK ICAM4 ID4 IDUA IER2 IFFO1 IFFO2 IFITM5 IGDCC3 IGF2BP1 IGFALS IGHMBP2 IKZF4 IL12RB1 IL17REL IMMP2L INHA INHBB INPP5A INS INSM1 INSR INTS1 IPO5 IPO7 IQSEC1 IRF1 IRF4 IRS1 IRX1 IRX2 IRX3 IRX5 ISL1 ISL2 ISOC2 ITGA4 ITGA5 ITGA6 ITGAX ITPKB JAG2 JAK3 JARID2 JMJD1C JPH3 JPH4 JRKL KANK4 KATNA1 KAZALD1 KCNA3 KCNAB2 KCNC1 KCNC2 KCNC4 KCNF1 KCNG2 KCNG3 KCNH2 KCNIP2 KCNIP3 KCNIP4 KCNJ1 KCNJ12 KCNJ18 KCNJ4 KCNK9 KCNN1 KCNN4 KCNQ1 KCNQ2 KCNT1 KCP KCTD1 KCTD11 KCTD15 KDM2B KDM4B KDM5D KEAP1 KIAA0232 KIF1A KIF26A KIF26B KIFC3 KIT KLF11 KLF13 KLF15 KLF16 KLF2 KLF4 KLHDC4 KLHDC7A KLHL14 KLHL26 KLHL29 KLHL30 KLHL31 KLHL34 KLK6 KLRF1 KLRG2 KMT5C KNDC1 KRABD3 KREMEN2 KRT17 KRT19 KRT5 KRTAP10-4 KRTAP5-11 KRTAP5-7 KRTCAP3 KSR2 KYAT1 KYNU LAMA1 LAT LAT2 LBH LBR LBX2 LCN1 LCNL1 LDHB LDHD LDLRAD2 LDLRAD4 LDLRAP1 LEFTY2 LEMD3 LFNG LGALS7 LGMN LHPP LHX1 LHX2 LHX3 LHX4 LHX8 LHX9 LIMA1 LIMK1 LIMK2 LINGO1 LINGO3 LIPC LMAN1 LMAN2 LMF1 LMF2 LMNTD1 LMOD3 LMTK1 LPAR2 LPCAT3 LRFN1 LRFN3 LRFN4 LRG1 LRIF1 LRIT1 LRMDA LRP2 LRP5 LRRC14B LRRC24 LRRC30 LRRC43 LRRC49 LRRC4C LRRC71 LRRC9 LRRN3 LRRTM4 LSM11 LSMEM2 LTB4R LTBP2 LTBP3 LTBP4 LTBR LTF LTO1 LUZP1 LY6D LY6K LYL1 LYPD5 LYSMD4 MACROD1 MAD1L1 MAEA MAF MAFB MAGEA10 MAGEC2 MAGIX MAJIN MAK16 MAL MAMLD1 MAN2B2 MAP1LC3C MAP2K1 MAP3K2 MAP3K6 MAPK11 MAPK12 MAPK14 MARCHF6 MATK MATN2 MATN4 MAU2 MBL2 MCC MCF2L MCIDAS MCM3 MCRIP2 MCRS1 MCUR1 MDFI ME1 MECOM MED16 MED28 MED7 MEF2A MEI4 MEIS2 MELTF MEOX1 METRNL MEX3A MEX3D MGAT1 MGST2 MIB2 MICAL2 MICALL2 MIMS2 MISP MISP3 MLLT1 MMP16 MMP17 MMP21 MMP23B MMP8 MMP9 MN1 MOB2 MOB3A MOB4 MOK MORN1 MOV10L1 MPC1 MPHOSPH6 MPPED1 MPV17L2 MREG MRGPRE MRGPRG MRPL45 MRPL57 MRPS23 MRTFA MSI1 MSLN MST1R MSX1 MSX2 MT1E MTCL3 MTERF1 MTERF4 MTHFD1L MTMR14 MTMR2 MTOR MTSS2 MTUS1 MUC16 MUC4 MUC5AC MUC5B MXD3 MXD4 MYBBP1A MYBPC2 MYEOV MYH13 MYH14 MYL5 MYLK MYLK3 MYO1D MYO1G MYOZ3 MYPOP MYRFL N4BP1 N4BP3 NAA20 NAA30 NACAD NACC2 NADK NAPSA NAT2 NAV1 NBDY NBEA NBPF20 NCCRP1 NCOR2 NCR2 NDRG1 NDST2 NDUFA11 NDUFB11 NDUFS7 NEDD9 NEIL1 NFAM1 NFATC1 NFIC NFIL3 NFIX NHLRC3 NHLRC4 NHSL3 NICOL1 NKAIN4 NKPD1 NKX1-1 NKX2-1 NKX2-2 NKX2-4 NKX2-6 NKX2-8 NKX6-1 NKX6-2 NLRX1 NME1-NME2 NNAT NOBOX NOL4L NOM1 NOSIP NPIPA7 NPIPB15 NPR2 NPR3 NPTN NPTX2 NPY NPY2R NR1H2 NR2E1 NR2F1 NR2F2 NR2F6 NR4A2 NR5A1 NRARP NRG1 NRIP3 NRN1 NRTN NSMF NSUN4 NTHL1 NTNG2 NTSR1 NTSR2 NUDT14 NUMBL NUP205 NUP214 NUPR2 NUTM2F NXN NXPE4 NXPH1 OAT OBP2B OCEL1 ODF2 ODF2L OLFM1 OLIG3 ONECUT1 ONECUT2 OPALIN OR10P1 OR1F1 OR52B2 OR52M1 OR6S1 OR9K2 ORAI2 OSBPL2 OSBPL3 OSBPL5 OSGIN1 OSGIN2 OSM OSR1 OSR2 OTOF OTOS OTP OTUB1 OTX1 OTX2 OXCT2 P2RX1 P2RX4 P2RY6 PACSIN3 PADI2 PADI3 PAH PARP1 PAX3 PAX6 PAX7 PAX8 PAX9 PCBD2 PCDH11X PCDH17 PCDH18 PCDH7 PCDH8 PCDHA1 PCDHA11 PCDHA4 PCDHA5 PCDHA6 PCDHA7 PCDHA8 PCDHB10 PCDHB11 PCDHB12 PCDHB13 PCDHB14 PCDHB4 PCDHB9 PCDHGA11 PCDHGA12 PCDHGB5 PCDHGB6 PCDHGB7 PCDHGC5 PCK2 PCSK6 PDCD11 PDE10A PDE1C PDE3A PDE6B PDE6G PDGFA PDGFB PDIA6 PDIK1L PDLIM7 PDPK1 PDX1 PDZD4 PEMT PENK PEPD PER1 PERCC1 PERM1 PEX10 PEX11A PEX14 PEX6 PFKFB3 PFKFB4 PFKL PHF12 PHF13 PHF24 PHLDB2 PHPT1 PHTF2 PHYHIPL PIAS3 PIGBOS1 PIK3R2 PIK3R5 PIM3 PINLYP PIP5K1A PIP5K1C PIP5KL1 PISD PITPNM3 PITX2 PITX3 PIWIL1 PKD1L2 PKNOX2 PKP1 PKP3 PLA2G2F PLA2G6 PLAAT5 PLBD1 PLCH1 PLCH2 PLD4 PLD5 PLEC PLEK2 PLEKHG5 PLEKHH3 PLEKHN1 PLG PLK1 PLLP PLPP2 PLPP7 PLPPR3 PLXNA1 PLXNB2 PMAIP1 PMEPA1 PMS2 PNMA1 PNMA8B PNPLA1 PNPT1 PODNL1 PODXL POLR2E POMC POMZP3 POR POTEA POU2AF3 POU3F3 POU3F4 POU4F1 POU4F2 POU4F3 POU6F1 PPCDC PPDPF PPFIA1 PPIF PPL PPP1R13L PPP1R15A PPP1R16B PPP1R21 PPP1R27 PPP1R3B PPP2R2D PRAC1 PRDM13 PRDM14 PRDM16 PRDM2 PREX1 PRKAB1 PRKAG2 PRKAR1B PRKCE PRKCZ PRMT7 PROCA1 PROM2 PRR14 PRR15 PRR20G PRR22 PRR32 PRR35 PRR36 PRR5-ARHGAP8 PRRG3 PRRX2 PRSS16 PRSS27 PSCA PSD2 PSG2 PSKH2 PSMC3 PSMG1 PSRC1 PTBP1 PTGER1 PTGER2 PTGIR PTGIS PTGR3 PTK6 PTMA PTPN2 PTPN6 PTPRCAP PTPRE PTPRF PTPRG PTPRJ PTPRN PTPRS PTPRT PTPRU PTTG1IP PUS1 PWWP2B PWWP3A PXDN PYDC2 PYGL QPRT QRICH2 RAB11FIP1 RAB12 RAB28 RAB3IL1 RAB3IP RAB40B RABGAP1L RABL6 RAD9A RAI1 RALGAPB RAP2B RAPGEF1 RAPGEF5 RAPGEFL1 RARRES2 RASA3 RASAL2 RASAL3 RASGRP2 RASIP1 RASL10A RASSF3 RAVER1 RAX RAX2 RBBP8NL RBFOX1 RBFOX3 RBL2 RBM12 RBM24 RBM38 RBMS1 RBP1 RD3 RDH12 REC8 REPIN1 RET REV1 REXO1 RFLNA RFX4 RGL3 RGPD1 RGPD5 RGS10 RGS11 RGS12 RGS3 RHBDF2 RHBDL1 RHOD RHOF RHOV RHPN1 RILPL1 RIMKLB RIN2 RIN3 RINL RIPOR3 RIPPLY3 RNF111 RNF166 RNF186 RNF207 RNF208 RNF220 RNF222 RNF223 RNF224 RNF4 ROGDI RPA1 RPL6 RPP25 RPRM RPS15 RPS21 RPS3 RPS6KA3 RPS6KA5 RPTOR RPUSD1 RRAS RREB1 RSPH6A RSPH9 RTF1 RTN2 RUFY1 RUNX2 RUSC1 RUSC2 RXRA RYR1 RYR2 RYR3 S100A11 S1PR3 S1PR4 S1PR5 SACK1A SACK1C SACK1E SACK1F SACK1G SALL1 SALL4 SAMD11 SAPCD2 SARDH SARM1 SBF1 SBNO2 SCAMP1 SCARB1 SCARF2 SCART1 SCGB3A1 SCHIP1 SCML4 SCNN1D SCNN1G SCO1 SCRG1 SCRN3 SCRT1 SCUBE3 SCX SDC3 SDCBP2 SDE2 SEC16A SEC31B SEC61A1 SECTM1 SELENOK SEMA6A SEMA6B SEMA6C SEPTIN5 SEPTIN9 SERTAD3 SERTM1 SETX SFMBT1 SFN SFPQ SFRP2 SFSWAP SGCD SGK1 SGTA SH2D3C SH2D5 SH2D6 SH3BP1 SH3GL1 SH3GLB1 SH3PXD2A SH3TC1 SHANK1 SHANK2 SHANK3 SHC2 SHCBP1L SHD SHF SHH SHISAL2B SHOX2 SHROOM1 SHROOM3 SHTN1 SIGIRR SIGLEC15 SIK1 SIL1 SIM1 SIM2 SIPA1 SIX2 SIX6 SKIC8 SKOR1 SKOR2 SLC12A5 SLC15A1 SLC15A2 SLC17A9 SLC19A1 SLC22A23 SLC22A31 SLC25A10 SLC25A24 SLC25A29 SLC25A34 SLC25A39 SLC25A51 SLC25A53 SLC29A4 SLC2A14 SLC2A6 SLC32A1 SLC34A3 SLC35D3 SLC35D4 SLC35E4 SLC35F3 SLC39A8 SLC45A1 SLC45A4 SLC49A3 SLC4A1 SLC52A1 SLC60A2 SLC68A1 SLC6A12 SLC6A18 SLC6A19 SLC6A7 SLC6A8 SLC7A10 SLC7A4 SLC7A5 SLC7A7 SLC9A3 SLCO4A1 SLFN11 SLFN13 SLIT2 SMARCC1 SMG1 SMIM19 SMIM22 SMIM24 SMIM5 SMOX SMUG1 SMURF2 SMYD3 SNAI1 SNAI3 SNAP23 SNCG SNED1 SNN SNORC SNRNP35 SNU13 SNX3 SOCS1 SOCS3 SORBS2 SORCS3 SOX1 SOX14 SOX15 SOX17 SOX18 SOX2 SOX8 SOX9 SP5 SP6 SP8 SP9 SPAG6 SPATA18 SPATA22 SPDEF SPDYC SPEN SPHK2 SPIB SPMIP8 SPN SPNS2 SPON2 SPRED2 SPRYD7 SPSB1 SPTBN2 SPTY2D1 SRC SRMS SRRM1 SSBP3 SSH2 SSH3 SSR1 SSR2 SSTR5 ST14 ST3GAL4 ST8SIA3 ST8SIA5 STAP2 STAT5A STK24 STOM STOML1 STOML3 STOX1 STOX2 SULF2 SULT2B1 SUMO3 SUN1 SUPT20HL2 SUSD3 SYCE1L SYNCRIP SYNGR2 SYNGR3 SYNGR4 SYNJ2 SYT1 SYT7 SYT8 SYTL1 SYTL3 TAB1 TACC2 TACC3 TACO1 TAF1B TAFA2 TAFA5 TAL1 TALDO1 TANK TAS1R2 TAS1R3 TAX1BP3 TBC1D10C TBC1D16 TBC1D24 TBC1D28 TBCD TBPL2 TBR1 TBX1 TBX15 TBX20 TBX3 TBX4 TBX5 TBXT TCAF1 TCEA2 TCF21 TCF24 TCF3 TCF7L1 TCL1A TEAD3 TEAD4 TECRL TEDC1 TEKT4 TENT5B TENT5D TERB2 TESMIN TET3 TEX101 TEX44 TEX51 TFAP2A TFAP2B TFAP2C TFCP2L1 TGIF1 THAP4 THBS1 THEM6 TIAM1 TIAM2 TICAM1 TIGD3 TIMCC TINAGL1 TINCR TJP2 TJP3 TLE1 TLE2 TLE5 TLX3 TM7SF3 TMC1 TMEM106A TMEM106C TMEM120A TMEM131L TMEM132D TMEM150B TMEM154 TMEM171 TMEM181 TMEM184A TMEM204 TMEM215 TMEM235 TMEM240 TMEM242 TMEM255A TMEM255B TMEM270 TMEM278 TMEM39B TMEM40 TMEM52 TMEM82 TMEM88 TMEM94 TMEM97 TMSB15B TNFAIP2 TNFRSF18 TNFRSF25 TNFRSF6B TNIP2 TNK1 TNK2 TNNI2 TNNT3 TNPO2 TNR TOLLIP TOMM7 TONSL TOR4A TP53AIP1 TP73 TPBG TPO TPP1 TPPP TPRN TPRX1 TPSAB1 TPSD1 TPSG1 TRABD TRABD2B TRAF3 TRAF7 TRAPPC5 TREX2 TRIL TRIM29 TRIM51 TRIP10 TRIT1 TRMU TRPA1 TRPM2 TRPM8 TRPV4 TSHR TSNARE1 TSPAN4 TSPEAR TSPYL5 TSSC4 TST TTC34 TTC6 TTLL10 TTLL12 TTLL8 TTYH3 TUBA3D TUBA3E TUBB8B TUBG2 TULP1 TULP2 TULP4 TWIST1 TWIST2 TXN2 TXNRD1 TYR UBA52 UBAC1 UBALD2 UBASH3A UBE2E1 UBE2I UBE2J2 UBE2NL UBE3C UBE4B UBOX5 UBXN1 UFSP2 UGT3A2 ULBP3 UNC13D UNC93B1 UNCX UPF1 URI1 URM1 USP3 UTF1 UTS2R VAPA VAV2 VAX1 VAX2 VIPR2 VMA22 VPS37B VSIG2 VSTM2B VSX1 VWA5B1 WAPL WDR11 WDR18 WDR24 WDR38 WDR5 WDR55 WDR72 WDR89 WDR91 WHRN WLS WNT10A WNT11 WNT3A WNT4 WNT7B WRAP73 WSB1 WT1 XDH XIAP XIRP2 XKR5 XKR8 XKR9 XRCC3 YBEY YEATS4 YJU2B YKT6 ZAR1 ZBTB46 ZBTB7A ZBTB7B ZBTB7C ZC3H11B ZC3H12A ZC3H12D ZC3H7A ZC3H8 ZDHHC11 ZDHHC11B ZDHHC20 ZDHHC7 ZFHX3 ZFP37 ZFP41 ZFP42 ZFPM1 ZFR2 ZFTA ZHX2 ZIC1 ZIC3 ZIC4 ZIC5 ZNF132 ZNF14 ZNF169 ZNF232 ZNF254 ZNF274 ZNF3 ZNF32 ZNF341 ZNF354C ZNF414 ZNF423 ZNF467 ZNF469 ZNF479 ZNF486 ZNF517 ZNF540 ZNF541 ZNF552 ZNF557 ZNF564 ZNF579 ZNF648 ZNF678 ZNF703 ZNF709 ZNF716 ZNF717 ZNF735 ZNF750 ZNF75A ZNF777 ZNF778 ZNF808 ZNF81 ZPBP2 ZPLD1 ZSCAN1 ZSCAN12 ZSCAN18 ZSCAN2 ZXDA ZYG11A

Column: 40364_2023_488_MOESM3_ESM.xlsx-Recurrent_VS_primary-Gene_Name
Caption: Additional file 3: Table S2. Significant 5mC differentially methylated regions in bladder cancers, recurrent bladder cancers and PD-L1 highly expressed bladder cancers
Genes (1417): A4GALT ABCA7 ABCB1 ABI3 ABLIM2 ABO ABR ACAD9 ACOT2 ACOT7 ACOXL ACSF3 ACSM6 ACTRT2 ADAM12 ADAM8 ADAMTSL2 ADAMTSL3 ADAMTSL5 ADAP1 ADAT3 ADCY3 ADCY5 ADCY9 ADGRA1 ADGRG1 ADGRV1 ADISSP ADM2 ADM5 ADORA2B ADRA2C AFF2 AGAP2 AGAP3 AGPAT2 AGRN AHNAK2 AHRR AIRE AKR7A3 ALDH1A2 ALDH1A3 ALDH3A1 ALDH3B2 ALDH7A1 ALDOA ALG10 ALKAL2 ALOX12 ALPK3 ALPP ALX4 AMIGO3 AMT AMZ1 ANKRD23 ANKRD24 ANKRD33B ANKRD63 ANO1 ANO5 AOC3 AP5B1 ARHGAP20 ARHGAP22 ARHGAP45 ARHGAP8 ARHGAP9 ARHGEF16 ARHGEF4 ARID1B ARID3A ARL4D ARL5C ARRDC2 ARTN ARX ASB18 ASCL2 ASCL5 ASGR2 ASIC2 ASPG ASPNAT ATAD3C ATF7IP2 ATG9B ATOH1 ATP1B3 ATP2B3 ATP4B ATP8B1 ATP8B3 ATRNL1 AVP AVPR1A AVPR2 B3GNT2 B3GNT4 B4GALNT1 B4GALT2 BAIAP2 BCAN BCAT1 BCL11B BCOR BCR BDH1 BEST1 BEX4 BICRA BMP4 BMP8A BNC1 BNIP2 BNIP3 BRD1 BRF2 BRINP1 BRSK2 C13orf46 C14orf39 C19orf25 C19orf33 C19orf67 C1QL1 C1QTNF5 C1QTNF8 C2CD4B C2CD4D C3 C6orf132 C9orf85 CA11 CA5A CACNA1E CACNA1I CACNA2D3 CALN1 CAMSAP3 CAPNS1 CARD14 CARHSP1 CARMIL2 CASKIN1 CASP5 CASZ1 CATSPERQ CAV2 CBARP CBY3 CCDC102A CCDC137 CCDC152 CCDC177 CCDC185 CCDC187 CCDC188 CCDC192 CCDC74B CCDC85C CCN6 CCSER2 CCZ1B CD180 CD2 CD248 CD6 CD93 CDC42EP4 CDC50B CDCA7 CDCA8 CDH2 CDH20 CDH4 CDH8 CDK18 CDK3 CDKN3 CDON CDX1 CEBPA CEBPD CECR2 CELA3B CELF2 CELSR1 CELSR2 CENPB CENPX CEP131 CEP295NL CERCAM CES2 CFAP161 CFAP251 CFAP410 CFAP92 CGB8 CHAD CHADL CHMP6 CHODL CHRM1 CHRNB1 CHST15 CHST7 CIC CIDEA CILP2 CIMAP1C CIMAP1D CIROZ CIT CITED4 CLDN11 CLDN15 CLDN20 CLDN3 CLDN4 CLDN5 CLDN7 CLDN9 CLEC3B CLIC3 CLSTN1 CLXN CMIP CMYA5 CNKSR2 CNPY1 CNR1 CNTLN CNTNAP1 COL18A1 COL20A1 COL4A1 COL9A2 COLEC11 COMP COMT CPA1 CPAMD8 CPLX1 CPNE8 CPT1B CPT1C CPXM1 CPXM2 CREB5 CREBBP CRELD2 CRTAC1 CRYBG1 CRYBG2 CST6 CSTB CTAGE1 CTBP2 CTNNA1 CTSB CYP1B1 CYP26C1 CYP2S1 CYP2W1 CYP3A43 CYP4F2 CYP4F22 CYTH1 CYTIP DAB2IP DAW1 DCAKD DCDC2C DCLK1 DCP1A DCTD DDI2 DDX25 DEAF1 DEDD2 DEGS2 DESI2 DGKQ DGKZ DHDH DHRS2 DIO3 DIP2A DIP2C DIRAS1 DISP3 DLGAP4 DLK1 DLL4 DLX6 DMGDH DMPK DMRT1 DMRT2 DMRT3 DMRTA2 DNAJA4 DNAJB6 DNASE1L1 DNASE1L2 DNASE2 DNMT3A DOK2 DOK4 DOK5 DOK7 DPEP1 DPF1 DPM2 DPP10 DPP9 DPYSL4 DRC1 DUOX1 DUOXA1 DUOXA2 DUS3L DUSP5 DUSP9 DVL1 EBF3 EBF4 EBLN1 EBPL ECEL1 ECHDC3 EDIL3 EEF1A2 EFNA1 EFNA2 EGR2 EGR3 EHD2 EIF2AK4 EIF3D EIF3G EIF4E3 ELF3 ELF4 ELFN2 ELMO3 EMG1 EML6 EMX1 EMX2 ENGASE ENPEP ENTPD8 EPHB1 EPHB3 EPHX3 EPN1 EPPK1 EPS8L1 ERAS ERCC3 ERFE ERG ERICH1 ERVV-1 ESRP2 ESRRG ETS1 EXOC3L2 F2RL3 F7 FA2H FAM162B FAM163A FAM163B FAM181B FAM20C FAM217A FAM43A FAM50B FAM78A FAM90A26 FANCC FAT4 FBL FBN2 FBRSL1 FBXO39 FBXO41 FBXO44 FCGBP FEM1B FERMT3 FEV FEZF2 FGF13 FGF16 FGF3 FGFBP1 FGFR1 FGFR3 FGFRL1 FHIP2B FHL2 FIBCD1 FIGN FIGNL2 FKBP4 FLNA FLRT2 FLT1 FMO5 FOS FOXA2 FOXB2 FOXC1 FOXD1 FOXD2 FOXD4 FOXD4L1 FOXE3 FOXF2 FOXG1 FOXI1 FOXI2 FOXI3 FOXL3 FOXN1 FOXO3 FOXP2 FOXQ1 FOXS1 FRAT1 FREY1 FRMD1 FRMD3 FRMD4A FRMD6 FSCN1 FSCN2 FUOM FXYD4 FZD10 FZD2 FZD5 FZD7 GAA GABPB2 GADD45B GAL3ST1 GAL3ST2 GAL3ST4 GALK1 GALNT13 GALNT9 GALNTL6 GALR2 GAMT GAPVD1 GAS2L1 GAS6 GATA3 GATA4 GATA6 GBA3 GBX2 GCM2 GDF6 GDF7 GDPD3 GEMIN7 GFI1 GFM1 GFRA1 GFRA4 GGACT GGN GGT6 GINS2 GJA8 GLI2 GLI4 GLRB GLRX3 GLS2 GNA15 GNG13 GNG2 GNG7 GOLGA4 GP1BB GP5 GPC1 GPC4 GPIHBP1 GPR132 GPR143 GPR146 GPR153 GPR157 GPR25 GPR3 GPR68 GPR84 GPRIN1 GPT GRAMD2A GRAMD2B GRAMD4 GRB10 GRIA2 GRID2IP GRIFIN GRIK3 GRIK4 GRIN2A GRIN3B GRK7 GRM2 GRM6 GRN GSC2 GSE1 GUCY2D H1-7 H1-8 H2AX HAS3 HAUS3 HCAR3 HDAC11 HECW1 HEPN1 HES2 HES3 HEXIM1 HEYL HGFAC HHEX HIC1 HK3 HLA-A HMX1 HNF1B HNRNPH1 HOOK2 HOXA6 HOXB1 HOXB13 HOXB2 HOXD12 HOXD3 HS3ST2 HSD17B1 HSF4 HSF5 HSPB6 HSPB9 HYLS1 IAH1 IBTK ICAM5 ICE1 IDUA IFFO1 IFITM1 IFITM10 IFITM5 IGF2BP1 IGFALS IGFBPL1 IGSF9B IL17D INF2 INHBB INPP5A IQSEC1 IRAK3 IRF4 IRS1 IRX1 IRX2 IRX3 IRX5 ISL2 ISM2 ISYNA1 ITGA6 ITGAX ITGB2 ITGB7 ITIH6 ITPKA ITPKB ITPRIPL2 JAG2 JAKMIP1 JPH3 KANK4 KCNB1 KCNC3 KCNF1 KCNG2 KCNG3 KCNH2 KCNIP3 KCNJ18 KCNK7 KCNK9 KCNN1 KCNN4 KCNQ1 KCNS1 KCNT1 KCNU1 KCP KCTD1 KCTD15 KCTD8 KDM2B KDM4B KDM8 KEAP1 KIAA0513 KIF11 KIF1A KIF22 KIF26A KIFC3 KIT KL KLF4 KLF6 KLHDC7A KLHDC7B KLHL17 KLHL35 KLK6 KLRF1 KNDC1 KPNA7 KREMEN2 KRT19 KRT3 KRT8 KRTAP5-11 KRTAP5-7 KRTCAP3 KSR2 L3MBTL4 LACTBL1 LBX2 LCK LCN1 LDHB LDLRAD4 LDLRAP1 LFNG LGALS3BP LGMN LHPP LHX4 LHX6 LHX8 LIMA1 LIMK1 LINGO1 LINGO2 LMNTD1 LMTK1 LOC102723971 LOC102724652 LOC728392 LPAR2 LRFN1 LRFN3 LRFN5 LRG1 LRMDA LRP5 LRRC24 LRRC30 LRRC71 LRRFIP1 LRRK1 LRRN4CL LTB4R LTBP2 LTBP3 LTBP4 LTK LTO1 LY6H LY6K LYL1 LYPD1 MAB21L1 MAB21L2 MACROH2A1 MAD1L1 MAFB MAFG MAGEA10 MAGIX MAMDC4 MAMSTR MAP2K1 MAP2K2 MAP3K2 MAP3K6 MAPK11 MAPK12 MATN2 MAU2 MBL2 MBP MCAT MCC MCF2L MCIDAS MCM3 MCRIP2 MCRS1 MCUR1 MDFI ME1 MED13 MED16 MED7 MEDAG MEF2A MEGF6 MEIS3 MELTF MEST MEX3B MFSD6L MGAT1 MGAT3 MGAT4D MGST2 MICALL2 MICU3 MIDN MISP MISP3 MKNK2 MKX MLKL MLLT1 MLNR MMP2 MMP23B MMP8 MN1 MOB2 MOB3A MOB4 MOCOS MOV10L1 MPC1 MPHOSPH6 MPND MPO MPPED1 MRGPRE MRGPRG MRPS10 MRPS23 MRTFA MSLN MST1 MST1R MSX2 MTA2 MTMR2 MTSS2 MTUS1 MUC5AC MUC5B MXRA8 MYBBP1A MYCL MYEOV MYF5 MYL5 MYLK MYO1D MYO7A MYPOP MYRFL N4BP1 NACC2 NADK NALCN NAPSA NAV1 NBEA NBPF3 NCOR2 NCS1 NDRG1 NDUFA11 NDUFS7 NEFL NEIL1 NFATC1 NFIB NFIL3 NFKBIA NGEF NHSL3 NICOL1 NKPD1 NKX1-1 NKX2-1 NKX2-2 NKX2-4 NKX2-8 NKX6-2 NLGN1 NLGN2 NLGN4X NMT1 NNAT NODAL NOL4L NOM1 NOS3 NOX5 NOXO1 NPBWR1 NPR2 NPY4R NR0B1 NR2E1 NR2F2 NR5A2 NRARP NRG1 NRN1 NRTN NSD1 NSMF NT5E NTSR2 NUFIP2 NUMBL NUPR2 NXN NXNL2 NXPH3 OBSL1 ODF2L OLFM1 ONECUT1 ONECUT2 OPALIN OR52M1 OR9K2 OSGIN1 OSR2 OTOF OTOS OTP OTX1 OXT P2RX1 PALM PALM3 PAPOLA PAQR4 PARK7 PARP1 PARP11 PATZ1 PAX8 PAX9 PCDH17 PCDH19 PCDH8 PCDHGC3 PCDHGC5 PCK2 PDCD11 PDE1C PDE4D PDE6G PDGFA PDGFRA PDIA6 PDPK1 PDZRN4 PEAK3 PEG3 PEPD PER1 PERM1 PEX10 PFKFB3 PFKL PGR PHACTR3 PHB2 PHF24 PHLDB1 PIEZO2 PIK3CD PIK3R2 PIM3 PIP5K1C PITX2 PITX3 PIWIL1 PKDREJ PKNOX2 PKP1 PKP3 PLAAT5 PLBD1 PLCD1 PLCD3 PLCH2 PLD4 PLEC PLEKHH3 PLEKHN1 PLG PLLP PLPP2 PLPP7 PLXNA1 PLXNB2 PMEPA1 PNMA3 PNMA8B PNPLA1 PNPT1 POLRMT POU2AF3 POU3F1 PPIE PPIF PPL PPP1R13L PPP1R15A PPP1R1C PPP1R21 PPP1R27 PPP1R3F PPP2R2A PPP2R2D PRAC1 PRAG1 PRDM13 PRDM14 PRDM16 PRDM2 PRDM8 PRKAB1 PRKAG2 PRKAR1B PROB1 PROCA1 PROM2 PRR22 PRR35 PRSS16 PRSS27 PRSS36 PRSS8 PSCA PSD2 PSD3 PSMG4 PSRC1 PSTPIP1 PTBP1 PTCH1 PTGER1 PTGER2 PTGIR PTGR3 PTH1R PTH2R PTK6 PTPN18 PTPN2 PTPRG PTPRS PTPRU PTTG1IP PWWP2B PWWP3A PXDN PYGL QRFP RAB11FIP1 RABGAP1L RAI1 RAPGEFL1 RASA3 RASAL2 RASGRP4 RASIP1 RASSF1 RBBP8NL RBFOX3 RBL2 RBM28 RBMS1 RBP1 RCOR2 RD3 RDH12 RDX REC8 RELT REV1 RGPD1 RGPD5 RGPD8 RGS10 RGS11 RGS17 RGS3 RHBDF2 RHBDL1 RHOV RILPL1 RIMS2 RIN1 RIN2 RIPOR1 RLIM RNF166 RNF175 RNF207 RNF208 RNF220 RNF222 RNF223 RNF225 ROPN1B RPA1 RPL23 RPP25 RPS13 RPS15 RPS21 RPS6KA3 RPUSD1 RRAD RSPH6A RUNX1T1 RUNX2 RUNX3 RUSC2 RXRA RYR1 S100A13 S1PR4 S1PR5 SACK1A SACK1C SACK1E SACK1G SALL4 SAMD11 SARDH SAXO1 SBF1 SCARF2 SCART1 SCHIP1 SCML4 SCN8A SCUBE3 SCX SCYL1 SDC3 SDHAF1 SEC14L1 SEC16A SEC61B SELENOK SEMA5B SEMA6B SEMA6C SEPTIN9 SERPINB8 SF3A2 SFMBT1 SFMBT2 SFN SFRP2 SH2D3C SH3BP1 SH3GL1 SH3PXD2A SH3TC1 SHANK2 SHANK3 SHC4 SHD SHH SHISA2 SHISA7 SHISAL2B SHMT2 SHROOM1 SHROOM2 SIGIRR SIGLEC15 SIM1 SIM2 SIPA1 SIX2 SKIC8 SKOR1 SLC15A2 SLC16A3 SLC16A8 SLC19A1 SLC22A31 SLC24A3 SLC25A10 SLC25A24 SLC25A34 SLC25A37 SLC29A4 SLC2A6 SLC34A3 SLC35E4 SLC45A1 SLC45A4 SLC46A2 SLC47A2 SLC49A3 SLC66A1 SLC68A1 SLC6A17 SLC6A19 SLC7A10 SLC7A4 SLC7A5 SLC7A9 SLC9A2 SLC9A3 SLIT2 SLITRK4 SMAD6 SMARCC1 SMIM10L2B SMIM22 SMIM24 SMIM5 SMOC2 SMYD3 SNAI3 SNCG SNORC SNURF SOCS3 SORBS2 SOWAHC SOX15 SOX17 SOX18 SOX21 SOX8 SOX9 SP6 SP8 SPAG6 SPATA18 SPATA2L SPEG SPEN SPIRE2 SPN SPNS2 SPON2 SPRED3 SPRING1 SPSB3 SPTBN4 SPTY2D1 SRC SRD5A2 SRMS SRSF2 SSB SSH3 SSTR5 ST3GAL4 STAP2 STK24 STK32C STOML3 STOX2 SULT2B1 SUMO3 SUN1 SUSD1 SUSD2 SUSD4 SYCP2 SYN2 SYNCRIP SYT10 SYT7 SYT8 SYTL3 TAC1 TACC2 TADA1 TAF1 TAF1B TAFA5 TAGLN3 TALDO1 TAMALIN TAS1R3 TAX1BP3 TBC1D14 TBC1D28 TBCD TBKBP1 TBR1 TBX1 TBX15 TBX18 TBX3 TBX4 TBX5 TBXT TCF15 TCF20 TCF24 TCP11 TEAD3 TENT5D TERT TESMIN TEX29 TFAP2A TFAP2E TFPI2 TGFB1I1 TH THBD THBS1 TIAM1 TIMM21 TINAGL1 TINCR TJP2 TJP3 TLE5 TLX2 TMC3 TMEM120A TMEM131L TMEM132A TMEM132C TMEM154 TMEM161A TMEM171 TMEM181 TMEM184A TMEM191B TMEM200B TMEM201 TMEM204 TMEM210 TMEM240 TMEM250 TMEM271 TMEM278 TMEM52 TMEM72 TMEM88 TMPRSS12 TMPRSS9 TNFAIP2 TNFRSF18 TNFRSF25 TNFRSF6B TNFSF11 TNFSF9 TNIP2 TNK1 TNK2 TNNI2 TNNT3 TOLLIP TONSL TOR4A TOX TP53AIP1 TP73 TPCN2 TPP1 TPPP TPRN TRABD TREX2 TRIL TRIM29 TRIM36 TRIM71 TRIM72 TRIP10 TRMT10C TRMU TRPA1 TRPC6 TRPM2 TSHZ2 TSHZ3 TSNARE1 TSPAN4 TSR3 TSSC4 TSSK6 TTBK1 TTC22 TTC34 TTC6 TTLL12 TTLL8 TUBA1C TULP1 TULP2 TXN2 TYMP UAP1L1 UBAC1 UBOX5 UCN UNC93B1 UNCX UPF1 UQCRH USP3 USP35 USP44 UTF1 UTS2R VASP VAX2 VENTX VMA22 VPS37B VSIG2 VSTM2L VWA1 VWA2 VWC2 VXN WAPL WDR11 WDR18 WDR45B WDR72 WFS1 WIPF1 WIZ WNK2 WNK3 WNT10A WNT3A WNT7B WT1 WTIP XKR9 XPO1 XRCC3 ZAR1 ZBTB46 ZBTB7A ZC3H12A ZC3H12D ZCCHC2 ZDHHC11 ZFHX3 ZFP36L1 ZFPM1 ZFR2 ZFTA ZHX2 ZIC1 ZIC2 ZIC3 ZIC4 ZMYND15 ZNF274 ZNF316 ZNF341 ZNF354C ZNF365 ZNF414 ZNF423 ZNF467 ZNF469 ZNF557 ZNF579 ZNF732 ZNF750 ZNF778 ZNF808 ZNF875 ZPBP
